Source: Rummagene, which extracts columns of genes from supplementary tables. Genes are given as human symbols even where the study used another organism, and not in the table's order.

Genes (5): CASP1 TIMELESS CDC20 IRF8 HMOX1
Column: KBIE_12_1930753.nxml--Gene_symbol
Caption: and ultimately, an optimized diagnostic model consisting of five genes was established (Figure 12(a), **Table 1**  The genes in the diagnostic model identified by Logistic regression analysis(Intercept)TIMELESSCDC20IRF8HMOX1CASP1

Paper: PMC8806908
